Source: Rummagene, which extracts columns of genes from supplementary tables. Genes are given as human symbols even where the study used another organism, and not in the table's order.

Genes (17): RPL12 RPL13 RPL18A RPL19 RPL26 RPL37 RPL38 RPL7 RPL7A RPS12 RPS15A RPS24 RPS26 RPS28 RPS5 RPS7 RPSA
Column: cancers-15-05263.nxml--Unnamed_0
Caption: RPL35A, RPL6, and RPS18 were significantly downregulated in drug-treated groups when compared to placebo (**Table 2**)  Inhibitory effect on RPL/RPS gene expression (cpm value)RPL12RPL13RPL18ARPL19RPL26RPL37RPL38RPL7RPL7ARPS18RPL6RPL35ARPL23RPS12RPS15ARPS24RPS26RPS28RPS5RPS7RPSAAverage

Paper: PMC10650766
